Paper: PMC8748346
Gene lists read by software from the paper's tables and supplementary files (Rummagene). Names were converted to human gene symbols, whatever the organism studied; row order is not kept.

Column: 204_2021_3176_MOESM1_ESM.docx-0-Gene
Caption: Supplementary file1 (DOCX 14 kb)
Genes (14): ATG7, BAX, BECN1, CASP3, CCNB1, CDKN1A, H3-3A, HMOX1, MAP1LC3B, PARP1, RPLP0, RPS17, SIRT1, TP53
